Paper: PMC6780106
Source: Rummagene, which extracts columns of genes from supplementary tables. Genes are given as human symbols even where the study used another organism, and not in the table's order.

Column: jcm-08-01404.nxml--Unnamed_0
Caption: the receiver operating curve to predict organ dysfunction were calculated for genes and biomarkers (**Table 4**)  Areas under the receiver operating curve for assessing the performance of gene expression levels and biomarkers and their optimal operating points to rule out organ dysfunctionHLA-DRAICOSCD40LGCD3ECD28ProET1ProADM
Genes (5): HLA-DRA ICOS CD3E CD28 CD40LG
